Paper: PMC4358658
Source: Rummagene, which extracts columns of genes from supplementary tables. Genes are given as human symbols even where the study used another organism, and not in the table's order.

Column: msb0011-0786.pdf-4-Gene
Genes (15): ACTBL2, APOH, ATIC, CD5L, CDC5L, CFHR1, CFHR3, DDB1, F12, FCN3, HK1, LPA, NAMPT, NES, TPI1

Column: msb0011-0786-sd2.xlsx-Table_S3-Unnamed_2
Caption: visits. Fasted plasma samples were collected at identical conditions (see Materials and Methods and **Supplementary Table S1**)
Genes (174): A1BG, ABCF1, ACLY, ACTN4, AGL, AHSG, AMBP, ANXA2, ANXA5, ANXA6, APMAP, APOA1, APOA2, APOA4, APOB, APOC1, APOC2, APOC3, APOC4, APOD, APOE, APOF, APOH, APOL1, APOM, ARCN1, ATRN, AZGP1, BAZ2B, BTD, BZW1, C1QA, C1QB, C1QC, C1R, C1RL, C1S, C2, C4BPA, C4BPB, CBX3, CD14, CD5L, CDC5L, CDK9, CFB, CFHR1, CFHR2, CFHR3, CFHR4, CNDP1, CPN2, CRP, CSK, DCTN1, DDB1, DEFA1, ECM1, EEF2, EFEMP1, EIF3J, ERVMER34-1, EVC2, F13A1, F13B, FAS, FBLN1, FCGBP, FCN2, FCN3, FETUB, FHOD1, FLNA, FLNB, FN1, G3BP1, G6PD, GALK1, GANAB, GGCT, GLIPR2, GOLM1, GPX3, GRN, GSTO1, GTF2I, HABP2, HADHA, HBB, HBD, HGFAC, HK1, HNRNPR, HNRNPU, HRG, HSPA9, HSPB1, IGF2, IGF2R, IGFBP3, IGLL5, INF2, ITIH1, ITIH2, ITIH3, ITIH4, JCHAIN, KLKB1, KNG1, LAMA4, LAMA5, LBP, LCAT, LDHB, LMAN2, LMNA, LPA, LUM, LYVE1, MANBA, MASP2, MBL2, MCM5, MRS2, MYH9, NAMPT, NCAM2, NME2, NUCB2, NUP98, ORM1, PHGDH, PIGR, PON1, PON3, PPBP, PPIB, PRG4, PRKDC, PROC, PROS1, PROZ, PTBP1, PTGDS, PTK2B, PTPRF, PYGL, PZP, ROCK2, SAA1, SAA4, SARNP, SCG2, SCN2A, SELENOP, SERPINA1, SERPINA10, SERPINA3, SERPINF1, SERPINF2, SHBG, SLC25A6, SND1, SPAG1, SPTA1, THRB, TLN1, TPP2, UBR1, VASN, VDAC1, VWF, XPNPEP1, XPO1

Column: msb0011-0786-sd2.xlsx-Table_S4-Unnamed_2
Caption: visits. Fasted plasma samples were collected at identical conditions (see Materials and Methods and **Supplementary Table S1**)
Genes (9): AHSG, FCN2, ITIH3, ITIH4, KNG1, PON1, PON3, SAA4, SERPINF1

Column: msb0011-0786-sd2.xlsx-Table_S4-Unnamed_3
Caption: visits. Fasted plasma samples were collected at identical conditions (see Materials and Methods and **Supplementary Table S1**)
Genes (13): AHSG, C8G, DBH, F12, FBXW5, FCN2, ITIH3, ITIH4, KNG1, PON1, PON3, SAA4, SERPINF1

Column: msb0011-0786-sd1.pdf-5-Unnamed_0
Caption: the time of second visit, ranging from 44 to 78 years of age (see **Supplementary Fig S1**)
Genes (25): AHSG, APOA1, APOB, BTD, C1QA, C1S, CFB, CRP, ERVMER34-1, F13A1, FN1, IGF2, IGFBP3, LDHB, LPA, MRS2, ORM1, PPBP, PROC, PROS1, SERPINA1, SERPINF2, SHBG, SLC25A6, VWF

Column: msb0011-0786-sd1.pdf-6-CERU
Caption: the time of second visit, ranging from 44 to 78 years of age (see **Supplementary Fig S1**)
Genes (17): APOA1, APOB, BTD, C1QA, C1S, CRP, ERVMER34-1, FN1, IGF2, IGFBP3, LDHB, MRS2, PPBP, PROC, SERPINF2, SLC25A6, VWF
